Paper: PMC5413366
Source: Rummagene, which extracts columns of genes from supplementary tables. Genes are given as human symbols even where the study used another organism, and not in the table's order.

Column: v1.xml-Table_2-Cytokine_Chemokine
Genes (5): CXCL1 CXCL3 TNF IL6 CXCL2
